Paper: PMC9026172
Source: Rummagene, which extracts columns of genes from supplementary tables. Genes are given as human symbols even where the study used another organism, and not in the table's order.

Column: Table3.DOCX-0-Gene_Name
Caption: Click here for additional data file
Genes (14): APP, AR, CSNK2A1, CYP19A1, ESR1, ESR2, GRM4, NOS2, PTGFR, PTGS1, PTGS2, PTPN1, RELA, TNF

Column: Table3.DOCX-0-Gene_Name_1
Caption: Click here for additional data file
Genes (15): ABCG2, AHR, CDC42, CYP17A1, CYP1A2, CYP2C19, CYP2C9, FAAH, HSP90AA1, MAPK10, MCL1, MMP1, MMP2, NOS3, PIM1

Column: Table3.DOCX-0-Gene_Name_2
Caption: Click here for additional data file
Genes (15): ADRA2A, ADRA2B, ADRA2C, BCL2A1, CA9, CASP9, CNR1, HTR5A, MAOA, PLA2G1B, PTGES, RAC1, S1PR2, SLC6A4, TOP1

Column: Table3.DOCX-0-Gene_Name_3
Caption: Click here for additional data file
Genes (14): ABCB1, CHRM1, CHRNA4, DNMT1, DRD1, HDAC1, ICAM1, MAOB, RARA, RARB, RXRA, SIRT2, TERT, THRA

Column: Table3.DOCX-0-Gene_Name_4
Caption: Click here for additional data file
Genes (14): ALOX5, CASP3, CHRNA7, DRD5, GRIA2, GRM2, HDAC2, HDAC3, HDAC4, HDAC6, HNF4A, HTR2A, MMP9, SLC6A2

Column: Table3.DOCX-0-Gene_Name_5
Caption: Click here for additional data file
Genes (14): CASR, CES1, CHRM2, CNR2, CTSB, CXCR3, MGLL, NR3C1, PNMT, PPARA, PPARG, S1PR5, SRD5A2, TLR9

Column: Table3.DOCX-0-Gene_Name_6
Caption: Click here for additional data file
Genes (14): ACE, ACHE, ADORA1, DPP4, GRIN2B, ITGA2B, MME, OPRD1, OPRM1, PTPRC, S1PR1, S1PR3, SIRT1, TBXA2R
